Paper: PMC10628466
Source: Rummagene, which extracts columns of genes from supplementary tables. Genes are given as human symbols even where the study used another organism, and not in the table's order.

Column: Table2.XLSX-Sheet1-Only_NETs
Caption: Click here for additional data file
Genes (55): CPPED1 TNF FPR1 TLR4 F3 ITGB2 TECPR2 MTOR MME MAPK3 RIPK3 IL17A IL6 TLR7 ITGAM SELP CXCR1 TLR2 CRISPLD2 ENTPD4 TLR8 PIK3CA G0S2 PDE4B SELPLG ELANE AKT1 CSF3R HMGB1 CLEC6A SIGLEC14 SLC25A37 SLC22A4 RIPK1 ALPL LILRB2 DYSF KCNN3 IL1B CD93 CYBB BST1 SIGLEC5 AKT2 HPSE CREB5 TNFRSF10C CSF3 CTSG DNASE1 MAPK1 ATG7 IRAK4 PTAFR CXCL8

Column: Table2.XLSX-Sheet1-DEGs_AND_NETs
Caption: Click here for additional data file
Genes (12): MMP9 S100A12 KCNJ15 MPO FCAR CEACAM3 FPR2 MGAM FCGR3B CXCR2 PADI4 CYP4F3

Column: Table1.XLSX-Sheet1-ALPL
Caption: Click here for additional data file
Genes (66): CSF3 CEACAM3 DYSF MTOR S100A12 ELANE CYP4F3 CLEC6A FPR1 PDE4B BST1 KCNN3 RIPK1 ATG7 MGAM MME TLR7 AKT1 FCAR CPPED1 SELP PIK3CA MAPK3 SLC22A4 CREB5 TNF F3 MPO MMP9 TLR2 CXCL8 CSF3R ENTPD4 CTSG TLR4 G0S2 SLC25A37 SIGLEC5 IL17A IL1B HPSE MAPK1 SELPLG IRAK4 KCNJ15 ITGAM TLR8 TECPR2 CRISPLD2 RIPK3 TNFRSF10C PTAFR HMGB1 CD93 SIGLEC14 DNASE1 CXCR2 FPR2 LILRB2 PADI4 ITGB2 AKT2 CXCR1 CYBB IL6 FCGR3B
